Paper: PMC11150407 (part 5 of 37)
Gene lists read by software from the paper's tables and supplementary files (Rummagene). Names were converted to human gene symbols, whatever the organism studied; row order is not kept.

Column: 41467_2024_48953_MOESM6_ESM.xlsx-Table_S3-3-Unnamed_10
Genes (749): ACACA, ACACB, ACAN, ACOT2, ACOX1, ACR, ACTA2, ACVR2A, ACVR2B, ADAM10, ADAM17, ADAM9, ADAMTSL1, ADCY9, ADM, ADRA1A, ADRA1B, ADRA2C, AGER, AGPAT2, AGT, AGTR1, AGTR2, AIFM1, AKR1C3, AKT1, ALDH18A1, ALDH1A1, ALOX12, AMBRA1, ANAPC4, ANGPT1, ANKS6, ANO1, APC, APLN, APP, APRT, AQP2, AR, AREG, ARID1A, ARNT, ASB10, ASL, ATF1, ATF3, ATG12, ATG13, ATP1A2, ATP1B1, ATP2B1, AURKB, AXIN1, AXIN2, AXL, AZGP1, BAG1, BAX, BCL2, BCL6, BDKRB1, BDNF, BID, BIRC5, BMP15, BMP2, BMP8B, BMPR1A, BRAF, BTK, BUB1B, C2, C5, C6, CA2, CACNA1C, CACNA2D1, CACNA2D2, CACNB2, CACNG2, CALR, CAMK2A, CAMK4, CAMKK2, CAPN7, CARD6, CASP3, CASP9, CAV1, CCKAR, CCKBR, CCL2, CCL21, CCL22, CCNB2, CCND1, CCND2, CCP110, CD14, CD200, CD247, CD28, CD4, CD40LG, CD44, CD5, CD7, CD8A, CDC20, CDC25C, CDC42, CDK1, CDK2, CDK4, CDK5R1, CDK6, CDK7, CDK9, CDKAL1, CEBPA, CENPE, CFI, CFL2, CFP, CHAF1A, CHEK1, CHRM5, CIITA, CISD2, CLCNKA, CLDN1, CLDN3, CLEC4A, CLEC6A, CLIP1, CNGB1, COL9A3, CP, CPS1, CR1L, CREB1, CRH, CRYGB, CRYGD, CTNNA1, CTNNB1, CTSK, CXCL10, CXCL12, CXCR2, CXCR3, CXCR4, CYLD, CYP17A1, CYP19A1, CYP21A2, CYP2J2, CYP2S1, DAXX, DCDC2, DDAH2, DDB1, DGKZ, DHFR, DIO2, DKC1, DKK1, DLC1, DLL3, DNAJC19, DNM1L, DOK1, DOK2, DPY30, DRD2, DRD4, DSC1, DSC2, DTX1, EDA2R, EDAR, EDNRB, EEF1A2, EFNA3, EFNB2, EGFR, EIF2AK3, EIF2S1, EIF2S3, ELK1, ELK4, EPHA2, EPS8, ERAP2, ERCC1, EREG, ERN1, ESR1, ESR2, ETV6, EZH2, F11R, F2, F3, FABP4, FADS1, FAM161A, FAS, FASN, FBL, FBXO11, FCGR2B, FER, FGF7, FGF9, FGFR1, FGR, FKBP1A, FN1, FOLH1, FOS, FOXH1, FOXM1, FOXO1, FOXO3, FOXP3, FRAS1, FRAT1, FSHR, FUT4, FXYD4, FZD7, GAB1, GAB2, GAS1, GATA2, GDF9, GDNF, GFAP, GFRA1, GH1, GHRH, GIP, GJB2, GJC1, GLI1, GLS, GLUD1, GLUL, GNA11, GNA12, GNA15, GNAI1, GNAI2, GNAO1, GNAQ, GNAS, GNMT, GP1BA, GPI, GPRC6A, GRB2, GRIK3, GRIN1, GRK2, GRK3, GRM5, GRM8, GUCA2A, HAP1, HBEGF, HCK, HCST, HDAC2, HDAC7, HGF, HIC1, HIF1A, HIF3A, HIPK2, HK2, HLA-A, HLA-DOA, HLA-G, HNF1A, HNF1B, HNRNPK, HPRT1, HRH1, HSD17B2, HSD17B3, HSF1, HSPA1A, HTN3, HTR1A, HTR1B, HTR1E, HTR2A, HTR2B, HTR3A, HTR4, IAPP, ICAM1, ICAM2, IDE, IDO1, IFNB1, IFNG, IFNGR2, IFT80, IGF1, IGF2, IKBKB, IKBKG, IL10RA, IL11RA, IL12RB1, IL17A, IL18, IL1A, IL1B, IL2, IL23A, IL25, IL2RA, IL3, IL4, IL5, IL6, IL6ST, IL7, INHBB, INHBC, INO80, INS, IQGAP1, IRAK4, IRF4, IRF7, IRF9, ITGA2, ITGAL, ITGAX, ITLN1, ITPR1, JAK1, JAK2, JAK3, JMJD6, JUN, KAT2B, KAT5, KCNJ14, KCNJ3, KCNMA1, KCNQ3, KDM5A, KDR, KIF2C, KIF3A, KISS1, KIT, KITLG, KLF15, KLF2, KLF4, KLHL7, KLK3, KLK4, KLK7, KMO, KNG1, KPNA2, KRT8, KSR1, L1CAM, LAT, LAT2, LATS2, LCE3C, LCK, LCP2, LCT, LDHB, LEF1, LEMD3, LEP, LHX8, LIFR, LIG3, LILRB2, LILRB3, LIMK2, LIPE, LMNA, LPIN1, LRP1, LRP1B, LRP5, LRP6, LTBR, LYRM4, MAF, MAFA, MAP2K1, MAP2K3, MAP2K6, MAP3K11, MAP3K7, MAPK1, MAPK10, MAPK14, MAPK3, MAPK8, MAPKAPK2, MAPT, MAVS, MBP, MECOM, MECP2, MEIS1, MGLL, MGP, MIP, MITF, MLH3, MMP12, MMP14, MMP15, MMP2, MMP25, MMP3, MMP9, MMS22L, MOBP, MPC1, MRE11, MSH2, MSH3, MSH4, MSH6, MT-ND4, MTA2, MTHFR, MTNR1A, MTOR, MUC5AC, MYC, MYCN, MYD88, MYH6, MYH7, MYL9, MYLK, MYO1C, MYOD1, MYOG, MYT1, NCF1, NCOR1, NCOR2, NES, NFATC1, NFE2L2, NFKB1, NFKB2, NFKBIA, NFKBIZ, NGF, NHEJ1, NOS1AP, NOTCH3, NPAT, NPPA, NR0B1, NR4A2, NR5A1, NR5A2, NRG1, NRG3, NUCB2, OAS1, OGDH, OPTN, OTC, OXT, P2RX2, P2RX4, P2RX7, PABPN1, PALB2, PAN2, PANX1, PARK7, PARP1, PASK, PAX2, PAX5, PAX6, PDCD4, PDE3B, PDE5A, PDE6B, PDPK1, PDX1, PECAM1, PELP1, PER2, PER3, PEX16, PF4, PHOX2B, PICALM, PICK1, PIK3CA, PIK3R1, PIN1, PKD1, PKMYT1, PKP2, PKP3, PLAT, PLAUR, PLCB1, PLEKHM1, PML, POLB, POLE, POMC, PON1, PPARG, PPARGC1A, PPM1D, PPP2R1A, PRDM2, PRELP, PRKCA, PRKCB, PRKD1, PROC, PROZ, PTCH1, PTH1R, PTK2, PTPN11, PTPN9, PTPRC, PTTG1, PYCARD, PYY, RAB13, RAC1, RAD50, RAD51, RAF1, RANGAP1, RAP1A, RARA, RASA1, RASGRP1, RB1, RBBP8, RBX1, RCAN2, RDH11, REL, RELB, RFX1, RHEB, RHO, RHOC, RHOQ, RIMS1, RIPK1, RNF20, ROR2, RPS6KA5, RPS6KB1, RUNX1, RUNX2, RUNX3, S100A4, S100A8, SAFB, SAP30, SCD, SCO2, SEC16A, SELE, SERPINA5, SETX, SFRP1, SFRP4, SGCB, SH2B1, SHANK1, SHBG, SHC1, SHH, SIGLEC1, SIRT1, SKI, SLC17A6, SLC17A8, SLC1A5, SLC22A11, SLC26A8, SLC27A1, SLC2A2, SLC2A4, SLC38A3, SLC40A1, SLC5A5, SLC7A5, SLC7A6, SLC8A1, SLC9A2, SLPI, SMAD4, SMAD7, SMAD9, SMARCA2, SMARCA4, SMARCE1, SMC1A, SMO, SMOC2, SMURF1, SMURF2, SNAI1, SNAP23, SNCAIP, SOCS1, SOD1, SOD2, SOS1, SP1, SPINK1, SPR, SPTAN1, SQSTM1, SRF, SSH1, SST, SSTR2, STAR, STAT1, STAT3, STAT4, STAT5A, STAT6, STIM1, STK4, STRA8, SYN1, SYNE2, SYT1, SYT7, SYVN1, TACR1, TACR2, TAPBP, TARBP2, TAX1BP1, TBX21, TDRD9, TERF2, TERT, TET2, TFDP1, TFR2, TG, TGFA, TGFBR1, TGFBR2, TGM2, TH, TIAM1, TICAM1, TICAM2, TIRAP, TLN1, TLR1, TLR2, TLR4, TLR9, TNF, TNFRSF10A, TNFRSF10B, TNFRSF1A, TNFRSF1B, TNFSF13B, TNFSF8, TNFSF9, TNNT2, TNPO1, TP53, TP73, TPM2, TPO, TRAF2, TRAF5, TRAF6, TRB, TRIM32, TRPV1, TRPV2, TRPV4, TSC1, TSC2, TSC22D3, TSHR, TXN, TYK2, TYR, UBE2N, UCP2, UHRF1, ULBP1, UNG, USF2, USH1C, USH2A, VASP, VAV1, VAV2, VCAM1, VCAN, VCL, VDAC2, VEGFA, VEGFC, VEGFD, VIM, VIP, VPS72, WHRN, WNK1, WNT11, WNT5A, WRN, WT1, XAF1, XRCC1, ZAP70, ZDHHC17, ZEB1, ZPR1

Column: 41467_2024_48953_MOESM6_ESM.xlsx-Table_S3-3-Unnamed_11
Genes (714): ACLY, ACTA2, ACVR2A, ADAM17, ADAM33, ADAMTS1, ADAMTS13, ADGRB1, ADIPOR1, ADORA1, ADORA2A, ADORA2B, ADRA2A, ADRA2C, AFAP1, AFDN, AGER, AGT, AGTR1, AJAP1, AKT1, AKT1S1, AKT3, ALDH1A1, ALDH1A2, ALDH1A3, ALDOB, ALG10B, ALPL, ANAPC5, APBB1IP, APC, APEX1, AQP7, AR, AREG, ARF6, ARFGAP1, ARHGAP35, ARID1A, ARRB1, ASCL1, ASRGL1, ATG12, ATG14, ATP1B2, ATP1B3, ATP2B2, AURKB, AXIN1, AXIN2, BACE1, BAD, BAX, BBC3, BCAR1, BCL2, BCL2L1, BCL3, BCL6, BCR, BIRC5, BMP15, BMP2, BMP4, BMP7, BRAF, BTC, C2, C3, C3AR1, C5AR1, C6, C7, CA2, CACNA1C, CADPS, CAMK4, CASP2, CASP3, CASP6, CASP8, CASP9, CAT, CAV1, CBL, CCK, CCL20, CCL5, CCNA2, CCNB1, CCND1, CCND2, CCNE1, CD14, CD2, CD226, CD247, CD28, CD4, CD40LG, CD44, CD59, CD68, CD7, CD79A, CD79B, CD9, CDC20, CDC23, CDC25B, CDC42, CDC45, CDC7, CDK1, CDK2, CDK5, CDK5R1, CDK6, CDK9, CEACAM1, CENPF, CEP290, CFLAR, CHEK1, CHEK2, CHRM1, CHRNA7, CIITA, CLCN7, CLIP1, CNGA1, COL1A2, COL3A1, CP, CPD, CREB1, CRH, CRLF1, CRYGC, CRYGD, CSF3R, CSNK1E, CSTF2, CTNNA3, CUL4A, CX3CL1, CXCL10, CXCL11, CXCL12, CXCL13, CXCR1, CXCR4, CYBB, CYCS, CYP11A1, CYP11B1, CYP11B2, CYP1A1, DAXX, DDAH1, DDB1, DDIT3, DEFA1, DIO3, DKK1, DLG4, DLL1, DNM2, DOK1, DPP4, DRD1, DRD3, DRD4, DSG1, DSG2, DSPP, DTX1, E2F1, ECE1, EDAR, EDNRA, EEF1A1, EFHC1, EFNA3, EFNA4, EFNB1, EGFR, EIF2AK3, EIF2S1, EIF2S2, ELANE, ELK1, ELK4, ELMO1, EP300, EPHA2, EPN3, ERBIN, ERCC4, ERN1, ESR1, ESR2, EZR, F12, F2, F7, FAM161A, FAS, FASN, FCGR2A, FER, FGF10, FGF2, FGF9, FGFR1, FGFR3, FIG4, FKBP1A, FKBP5, FN1, FOS, FOXH1, FOXO1, FOXO3, FOXP3, FRG1, FSHR, FTMT, FUT6, FYN, GAB1, GALK1, GATA3, GCG, GCK, GDF9, GFRA1, GH1, GHSR, GJB2, GJC2, GLI2, GLI3, GLS, GLUD1, GLUD2, GNA11, GNA12, GNA13, GNA15, GNAI1, GNAI3, GNAO1, GNAQ, GNAS, GP1BA, GP9, GPI, GRB2, GRIN1, GRIN3B, GRM3, GRM5, GRM7, GSK3B, GSTT1, GSTZ1, GUCA2A, GYS1, HAT1, HCST, HDAC6, HIF1A, HIPK2, HLA-B, HLA-DQB1, HMGA1, HNRNPA2B1, HRH2, HRH3, HRH4, HSD17B3, HSF1, HSPA1A, HTR1A, HTR1B, HTR2B, IAPP, ICAM1, ID2, ID3, IDE, IDO1, IDO2, IFNG, IFNGR2, IFNL3, IFT88, IGF1, IGLL1, IKBKB, IKBKG, IKZF4, IL12B, IL13, IL13RA1, IL17A, IL18, IL18R1, IL1B, IL2, IL22RA1, IL23A, IL2RA, IL33R, IL4, IL5, IL6, IL6ST, INHA, INHBB, INO80B, INPP4B, INS, INVS, IQSEC1, IRAK1, IRAK4, IRF1, IRF3, IRF4, IRF5, ITGA3, ITGB1BP1, ITGB2, ITPR1, JAK1, JAK2, KAT2B, KCNJ3, KDR, KIF20A, KIF3A, KIT, KITLG, KLC1, KLK7, KPNA2, KRAS, KRT15, L1CAM, LAMA2, LAMP2, LAT, LAT2, LCK, LCP2, LDHA, LDLR, LEF1, LEMD2, LEP, LGALS1, LIFR, LIG4, LILRB4, LMBRD1, LOXL1, LPIN1, LRP5, LRP6, LRP8, LSM7, LTB, LYZ, MAD2L1, MAFB, MAML1, MAP1LC3B, MAP2K1, MAP3K14, MAP3K7, MAPK1, MAPK10, MAPK14, MAPK3, MAPK8, MAPK9, MAPKAPK2, MAPKAPK3, MARCKS, MBD2, MC2R, MCL1, MCU, MDM2, MERTK, MFGE8, MFN1, MFNG, MGLL, MLXIPL, MMP13, MMP14, MMP2, MMP3, MMP9, MORF4L1, MPL, MPO, MRTFB, MSH2, MT-CYB, MT-ND6, MTOR, MUC2, MUSK, MYB, MYBBP1A, MYC, MYCN, MYD88, MYH6, MYH7, MYH9, MYLK, MYO1A, MYO6, MYOD1, NANOG, NBN, NCF1, NCOR1, NCR3, NEK2, NEU1, NEUROD1, NF1, NFATC1, NFATC2, NFATC3, NFE2L2, NFKB1, NFKB2, NFKBIA, NFX1, NGF, NHERF1, NIPBL, NME8, NOBOX, NOD2, NOS1, NOS2, NOTCH4, NPHP3, NR3C1, NR4A2, NR5A1, NRAS, NRG1, NSD1, NSD3, NT5C2, NTF4, NUCB2, NUMB, OPRM1, OSTM1, P2RX1, P2RY1, PAEP, PAH, PALB2, PARD6A, PASK, PAX2, PAX8, PC, PDCD1, PDCD1LG2, PDCD4, PDE3B, PDE6A, PDE6B, PDPK1, PDZD7, PECAM1, PER2, PGR, PIAS1, PIK3CA, PIK3CB, PIK3CG, PIK3R1, PIWIL1, PKP1, PKP4, PLAAT4, PLAT, PLAUR, PLCB1, PLCG1, PMS2, POLB, POLE, POMC, PON1, POU5F1, PPARG, PPARGC1A, PPIA, PPY, PRDM12, PRKCA, PRKCD, PRKCE, PRKCQ, PRKD1, PRKG2, PRRG1, PRTN3, PSMB9, PSORS1C1, PTGDS, PTGS2, PTK2, PTPN11, PTPRC, PYY, RAB27A, RAB5A, RAC1, RAD23A, RAD50, RAD51, RAD51C, RAD52, RAF1, RAG1, RANBP9, RAP1A, RASGRF1, RASGRP1, RB1, RBL2, RBX1, RDH5, RELB, REST, RHEB, RHOQ, RIMS1, RPS19, RPS6KA4, RPS6KB1, RPSA, RRAGB, RUNX2, RXRA, RXRB, SASS6, SCD, SCN4A, SCNN1B, SDHD, SELE, SELENOS, SFRP2, SFRP4, SFRP5, SGK1, SH2B1, SH3GL2, SHC1, SHH, SIRT1, SIRT2, SIRT4, SLC17A3, SLC17A7, SLC18A2, SLC18A3, SLC25A13, SLC25A15, SLC25A17, SLC25A5, SLC2A4, SLC2A9, SLC38A3, SLC7A6, SLC8A1, SLPI, SMAD1, SMAD9, SMARCA4, SMO, SOCS3, SOD1, SORD, SOS1, SOX10, SOX2, SP1, SP3, SP7, SPHK1, SPINT1, SPRR2D, SPTBN1, SRD5A1, SRF, SST, STAR, STAT3, STAT5A, STAT6, STIM1, STX1A, STXBP5, SULT1E1, SUMO2, SYN1, SYT7, TAB1, TAC1, TAF1C, TAPBP, TARDBP, TBC1D4, TBK1, TCEAL7, TCF4, TCN1, TERT, TFAM, TFDP2, TGFA, TGFB2, TGFBR1, TGFBR2, THBD, THPO, THRSP, TIAM1, TICAM1, TICAM2, TIMM50, TIMP3, TIRAP, TJP1, TJP2, TLN1, TLR1, TLR2, TLR3, TLR4, TLR6, TLR8, TLR9, TMPO, TNFRSF10A, TNFRSF10B, TNFRSF1A, TNFRSF1B, TNFSF13B, TNFSF4, TNFSF8, TOR1AIP1, TP53, TP73, TPO, TPPP, TRA, TRADD, TRAF2, TRAF6, TRIP6, TRPC1, TRPV1, TRPV2, TSC1, TSC2, TSHR, TTPA, TUBA1B, TUBA1C, TXNDC17, TYK2, TYMS, UCP2, ULBP1, UNG, USF1, USH1C, USP2, VAV1, VAV2, VCAM1, VCAN, VCL, VEGFA, VEGFD, WDR35, WDR36, WDR5, WNK3, WNT5A, WT1, XPO5, YEATS4, ZAP70, ZEB1

Column: 41467_2024_48953_MOESM6_ESM.xlsx-Table_S3-3-Unnamed_12
Genes (701): ABCC1, ABCG2, ACACA, ACACB, ACADL, ACHE, ACLY, ACOX1, ACTA2, ACTB, ACVR1C, ACVR2A, ACVR2B, ADAM10, ADAM9, ADCY10, ADIPOR2, ADORA2B, ADORA3, ADRA1B, ADRB1, AFDN, AGRP, AGT, AGTR1, AKAP13, AKT1, AKT3, ALB, ALPL, AMPH, ANGPTL4, APAF1, APC, APLN, APOC2, APP, AQP4, AR, ARRB1, ARRB2, ASCL1, ATF2, ATG12, ATG13, ATM, ATP1A1, ATP1A2, ATP2A2, AURKB, AVP, AXIN1, AXIN2, AZGP1, BAK1, BATF, BAX, BBS5, BCAR1, BCL2, BCL2L1, BCL6, BDKRB1, BDNF, BFSP2, BGLAP, BIRC2, BIRC3, BIRC5, BMI1, BMP2, BMP4, BMPR1A, BMPR1B, BRAF, BSG, BST1, BTK, C3, C4B, C7, C8A, C9, CACNA1E, CACNB2, CACNB4, CALD1, CALR, CANX, CAPN1, CAPN10, CASK, CASP3, CASP7, CASP8, CAV1, CBS, CCL15, CCL2, CCL5, CCND1, CCND2, CCNE1, CCNE2, CD14, CD19, CD1A, CD209, CD22, CD226, CD247, CD27, CD28, CD3G, CD4, CD40, CD40LG, CD59, CD69, CD79A, CD79B, CD81, CD82, CD86, CD9, CDAN1, CDC42, CDH1, CDH2, CDK1, CDK2, CDK4, CDK5R1, CDK6, CDK9, CEBPB, CFB, CFL1, CFTR, CHEK1, CLDN3, CLEC2A, CLU, CNGB1, CNN1, CNTF, COL3A1, COPS2, CREB1, CRK, CRKL, CRYAB, CRYGB, CRYGD, CSNK1D, CTNNB1, CTSG, CTTN, CX3CL1, CXCL12, CXCL13, CXCL8, CYCS, CYLD, CYP11B2, CYP17A1, CYP19A1, CYP1A1, CYP1A2, CYP27B1, DAAM1, DAP, DBF4, DDIT3, DERL1, DHCR24, DHFR, DHH, DIAPH1, DNAJC10, DNMT3B, DOCK1, DOK2, DPP4, DROSHA, DSC1, DSC3, DSG3, DVL1, E2F1, EDAR, EEF1D, EFNA3, EGFR, ELK1, ELK4, ELMO1, EP300, EPHA2, EPHA4, EPN1, ERBB2, ERCC5, ERCC8, EREG, ERN1, ESPL1, ESR1, ESR2, ETV6, EZH2, F2, F3, F7, FABP3, FAP, FARP1, FAS, FBP1, FBXO32, FCGR1A, FERMT3, FES, FFAR4, FGF18, FGF23, FN1, FOS, FOXO1, FOXO3, FOXP3, FPR3, FRAT1, FRS2, FSHR, FUT9, FYN, FZR1, GAB1, GAB2, GAS6, GATA6, GCK, GCLC, GDF9, GFI1B, GFRA1, GGCX, GH1, GHRL, GIP, GJA1, GJB2, GLB1, GLIS3, GNA11, GNA15, GNAI1, GNAI2, GNAI3, GNAQ, GNAS, GNL3L, GNRH1, GP9, GRB2, GRIA4, GRIN2B, GRM1, GRM5, GRPEL1, GSK3B, HAND2, HBEGF, HCN1, HDAC7, HDAC8, HEY1, HIF1A, HLA-DRB1, HLA-E, HLA-G, HNF1A, HPSE, HRH3, HSD17B1, HSF1, HSPA1A, HSPE1, HTR1A, HTR1B, HTR4, ICAM1, ICAM2, IDO2, IFIH1, IFNG, IFNL2, IFT43, IGF1, IGF1R, IGF2, IGFBP3, IKBKE, IL10RB, IL12A, IL17A, IL17F, IL1A, IL1B, IL1R1, IL2, IL21R, IL2RA, IL2RB, IL2RG, IL4, IL5, IL6, IL6ST, IL7, IL7R, INS, IQGAP1, IRAK1, IRAK3, IRAK4, IRF1, IRF2, IRF3, IRF4, IRF5, IRF7, ISCU, ISL1, ITGB2, ITPR1, IVL, JAK1, JAK2, KAT2A, KAT6A, KAT6B, KCNJ1, KCNJ3, KCNMA1, KCNN4, KCNQ1, KIF5B, KIT, KITLG, KLK3, KLKB1, KLRD1, KPNA6, KRAS, KRT17, L1CAM, LALBA, LAMA4, LAT2, LATS1, LCK, LCP2, LDLR, LEF1, LEP, LEPR, LIF, LIMK2, LINGO1, LMNA, LMNB2, LRP5, LTA, LTB, LTF, LYZ, MAFA, MAML1, MAP2, MAP2K1, MAP3K11, MAP3K14, MAP3K5, MAP3K7, MAPK1, MAPK10, MAPK11, MAPK14, MAPK3, MAPK8, MAPK8IP1, MAPK9, MAPKAPK2, MAPKAPK3, MAPT, MARCKS, MASP1, MAU2, MAVS, MC1R, MCM7, MCU, MDM2, MECOM, MECP2, MEF2C, MEIS1, MET, MIP, MLH3, MMP12, MMP13, MMP2, MMP9, MRPL10, MRTFA, MSH2, MSH3, MSH6, MT-ND3, MT-ND5, MTNR1A, MTOR, MUC1, MYC, MYCN, MYD88, MYH7, MYL2, MYL9, MYO1C, MYO3A, MYO6, MYSM1, NCF1, NCOR2, NCR2, NECTIN2, NF1, NF2, NFATC1, NFE2L2, NFKB1, NFKB2, NFKBIA, NFKBIE, NFX1, NGEF, NGF, NLK, NODAL, NOS1, NOTCH1, NOTCH3, NPHP4, NPY, NR2F6, NR3C1, NR4A1, NR5A1, NRG3, NSD2, NSMF, NTF4, NTHL1, NUP98, OCLN, OGT, OLR1, OPN1MW, OSTM1, OTC, OXT, P2RX2, PARP1, PCSK2, PDCD1, PDPK1, PER1, PER3, PEX5L, PF4, PHOX2B, PICALM, PIK3CA, PIK3R1, PKM, PKP2, PLAT, PLCB1, PLCB3, PLCD1, PMP22, PMS1, PNLIP, POLE, POMC, POU2AF1, POU5F1, PPARG, PPIA, PPM1D, PREB, PRKCZ, PRKDC, PROC, PROCR, PSAT1, PTEN, PTGS2, PTH1R, PTK2, PTK2B, PTPN6, PTPRC, QDPR, RAB10, RAB11A, RAB9A, RAC1, RAC2, RAD50, RAD51, RAF1, RAG2, RAMP1, RAP1A, RAPGEF3, RARA, RARB, RASA1, RASGRF1, RASGRP1, RB1, RBL2, RDH5, REL, RELA, RGS2, RGS9, RHEB, RHO, RIMS1, RNASE3, RORA, RPS19, RPS6KA5, RPS6KB1, RUNX2, RUVBL2, RYR2, S100B, SAFB, SAP25, SCD, SCG2, SCNN1G, SDC1, SELP, SERPINE1, SGCA, SGK1, SHANK3, SHC1, SHH, SIGLEC9, SIRT1, SIRT2, SIRT3, SIRT4, SIX4, SKP1, SLC17A6, SLC17A8, SLC18A2, SLC22A12, SLC27A4, SMAD6, SMAD7, SMAD9, SMARCA4, SMARCB1, SMCHD1, SMO, SNAI2, SNAP25, SNCA, SOD1, SOD2, SOS1, SOSTDC1, SP1, SPC24, SPI1, SPINT2, SPP1, SRC, SSBP1, SST, SSTR2, SSTR5, ST7L, STAR, STAT3, STAT5A, STIM1, STK36, STK39, STRA6, STS, STUB1, STX1A, STX3, STX6, STXBP3, SUMO2, SYT11, SYT7, TAC1, TAF1A, TAS1R3, TBC1D4, TCF4, TDO2, TEF, TEK, TERF2IP, TERT, TET1, TF, TFDP2, TFDP3, TG, TGFBR1, TGFBR2, TGM2, TH, THPO, TIAM1, TICAM1, TICAM2, TIMP4, TIRAP, TJP1, TJP2, TLR1, TLR2, TLR3, TLR4, TLR5, TLR7, TLR8, TLR9, TMEM106B, TNF, TNFAIP3, TNFRSF10A, TNFRSF1A, TNFRSF1B, TNFRSF25, TNFSF11, TNFSF13B, TNFSF4, TNIP2, TP53, TP53AIP1, TPO, TRAF2, TRAF5, TRAF6, TRPC1, TRPM6, TRPV2, TRPV5, TSC2, TTI2, TUBA1B, TYK2, TYR, UCP3, ULBP1, ULK1, UTRN, VAMP2, VAMP8, VAPA, VAV1, VAV2, VCAM1, VEGFA, VIM, XDH, XIAP, XPC, XPOT, XRN2, ZAP70, ZEB2, ZP2

Column: 41467_2024_48953_MOESM6_ESM.xlsx-Table_S3-3-Unnamed_13
Genes (664): ABCC1, ABL2, ACACB, ACADVL, ACTA1, ACTA2, ACTB, ACTG1, ACVR2A, ACVR2B, ADCY3, ADCY8, ADCYAP1, ADIPOR1, ADORA1, ADORA2A, ADRA2B, ADRA2C, AFDN, AGER, AGRP, AGT, AGTR1, AIFM1, AIPL1, AKT1, ALB, ALDH18A1, ALDH2, ALDOA, ALK, AMH, ANAPC7, ANG, ANKS6, APC, APP, AR, ARL6, ARMS2, ARNT, ARRB1, ATF3, ATF4, ATG12, ATG16L1, ATM, ATP1A1, ATP2B1, ATR, ATRX, AXL, B3GALT1, BAG1, BAX, BBS4, BCAR1, BCL2, BCL2L1, BCL6, BCR, BDKRB2, BDNF, BFSP1, BGLAP, BHLHE40, BIRC2, BIRC3, BIRC5, BIRC6, BLNK, BMP2, BMP4, BMPR1A, BRAF, BTC, C4B, C5, C9, CA6, CACNA1A, CACNB2, CANX, CAPN1, CAPN10, CAPN2, CAPN5, CAPZA1, CARM1, CASP12, CASP3, CASP7, CASP9, CAT, CCAR2, CCKBR, CCL14, CCL17, CCL2, CCL5, CCNB1, CCND1, CCND2, CCNE1, CCP110, CCR5, CD14, CD19, CD2, CD200R1, CD24, CD247, CD27, CD28, CD38, CD4, CD40LG, CD44, CD55, CD59, CD86, CD8A, CDC42, CDH1, CDH3, CDK1, CDK2, CDK4, CDK6, CDK7, CEBPA, CEBPB, CFH, CFTR, CLDN11, CLEC2B, CLEC4E, CLIP1, CNGA1, CNTROB, COL1A1, COL1A2, COL3A1, COMT, CRACR2A, CREB1, CRHR1, CRK, CRTC2, CRYGC, CSF2, CSNK1E, CTSG, CTSK, CXCL10, CXCL11, CXCL13, CXCL8, CYCS, CYP11A1, CYP11B1, CYP11B2, CYP17A1, CYP1A2, CYP1B1, CYP21A2, CYP24A1, CYP27B1, CYP2E1, CYSLTR2, DAXX, DDIT3, DIAPH1, DIAPH2, DKK1, DLG1, DLG4, DLL1, DLL4, DMC1, DNA2, DNASE1, DNMT1, DNMT3L, DOK2, DRD5, DSC2, DSG2, DUOX2, DVL1, DVL2, E2F1, E2F2, EGFR, EHD4, EIF2S1, ELK4, ENG, EP300, EPAS1, EPHA1, EPHB1, ERBB2, ERCC2, ERCC4, EREG, ERN1, ERVW-1, ESR1, EZH2, F2RL3, F3, F8, FADD, FAS, FCGR2A, FFAR4, FGF1, FGR, FKBP1A, FKBP4, FKBP5, FN1, FOLR2, FOS, FOXG1, FOXO1, FOXO3, FOXP3, FRAT1, FRG2, FSHR, FYN, GAB1, GABRA4, GALR3, GALT, GATA3, GCK, GCLM, GDNF, GH1, GJB2, GJC2, GNA11, GNA13, GNA14, GNA15, GNAI2, GNAI3, GNAO1, GNAQ, GNAS, GNAT3, GNRH1, GNRH2, GPD1, GPI, GPR119, GRB2, GRIN2C, GRIN3B, GRM5, GSK3B, GYPB, HAT1, HBEGF, HCRT, HCST, HES1, HNF1B, HOXB5, HPRT1, HSD17B1, HSF1, HSPA1A, HSPB1, HTR1A, HTR7, ID1, IFNB1, IFNG, IFT20, IGF1, IGF1R, IKBKE, IKBKG, IL10RA, IL12A, IL12B, IL13RA1, IL17F, IL17RC, IL1A, IL1B, IL2, IL21R, IL23A, IL2RA, IL2RB, IL2RG, IL4, IL6, IL6ST, IL7, IL9, INS, IRAK1, IRAK4, IRF3, IRF4, IRF5, IRF7, IRS1, ISCU, ITGA6, ITGAM, ITGB2, ITK, ITLN1, ITPR1, JAK1, JAK2, KAT2A, KAT2B, KAT6A, KCNJ2, KCNK18, KCNK2, KCNK3, KCNN4, KDR, KIF2C, KIFAP3, KISS1, KISS1R, KIT, KITLG, KLF8, KRAS, KRT10, KRT18, L1CAM, LAMA2, LAT, LCK, LCP2, LDLR, LEF1, LEP, LEPR, LIG3, LMBRD1, LMNA, LOXL2, LPIN1, LRP1, LRP2, LRP6, LTA, LTB4R, MAML1, MAP2K1, MAP2K6, MAP2K7, MAP3K14, MAP3K5, MAP3K7, MAPK1, MAPK10, MAPK14, MAPK3, MAPK8, MAPK8IP3, MAPKAPK2, MAPKAPK3, MAPT, MASP2, MBD3, MCU, MDK, MDM2, MET, MFGE8, MICU1, MIP, MMP13, MMP3, MMP9, MORF4L2, MSH2, MSH3, MT-ND6, MTHFD1, MTNR1A, MTOR, MYB, MYC, MYD88, MYL3, MYL9, MYLK, MYO6, NAMPT, NCAPD2, NCOR1, NCOR2, NF1, NF2, NFATC1, NFATC3, NFE2L2, NFKB2, NFKBIA, NGEF, NGF, NKX2-1, NME1, NMNAT1, NOBOX, NOS1, NOS2, NOSTRIN, NOTCH2, NOTCH4, NOX1, NOX4, NR5A1, NRG1, NSD1, NTF3, OCLN, ODC1, OPTN, ORMDL3, OSCAR, OSM, PAK1, PARD6A, PARVB, PAWR, PCBP2, PCDH7, PDCD1, PDCD4, PDE3B, PDE5A, PDE6A, PDPK1, PECAM1, PENK, PFKM, PGF, PGGT1B, PGR, PIK3CA, PIK3R1, PKP4, PLCB1, PLCB2, PLCB3, PLCE1, PLCG1, PLG, PLIN3, PLN, PLPP6, PMEL, PML, PMPCB, PMS2, PNPLA1, POLG2, POLR1E, POMC, POR, POU3F4, PPARD, PPARG, PRDM1, PREB, PRKCA, PRKCQ, PRKCZ, PRKD1, PROC, PRPH2, PSAT1, PTGS2, PTK2, PTK2B, PTPN6, PVALB, RAB10, RAB13, RAB27A, RAB4A, RAB8A, RAC1, RAD50, RAD51, RAD52, RAF1, RAP1A, RAPGEF1, RAPGEF3, RARA, RASA2, RASGRF1, RASGRP1, RB1, RBP4, RCC1, RDH14, REL, RELA, REN, RETN, RNF5, RPS2, RPS6KA3, RPS6KA5, RPS6KB1, RPS6KB2, RRAGB, RUNX2, RYR3, S100A7, S100P, SAP25, SAT2, SCD, SCN2A, SCN9A, SCNN1B, SCNN1G, SDHB, SEC31A, SENP2, SENP3, SERPINE1, SFRP4, SGO1, SHANK1, SHANK2, SHC1, SHH, SIRT1, SIRT3, SKP1, SLC17A6, SLC17A7, SLC22A12, SLC25A15, SLC27A1, SLC2A4, SLC4A4, SLC7A5, SLC7A6, SLC9A3, SLC9A6, SLPI, SMAD6, SMAD7, SMAD9, SMARCA4, SMARCB1, SMYD3, SNAP25, SOCS3, SOD1, SOD2, SOS1, SP1, SPP1, SPRY2, SQSTM1, SRC, SRD5A1, SRY, SST, STAT3, STAT5A, STAT6, STRC, STX1A, SUFU, SUMO1, SYN1, SYNE2, SYTL4, TAB3, TAF1B, TAL2, TAPBP, TAS1R2, TBC1D1, TBK1, TCEA1, TCF3, TCF4, TDG, TEKT2, TEP1, TERT, TGFBR1, TGFBR2, TGM1, TH, THPO, TICAM1, TIMP1, TIMP3, TJP1, TLR2, TLR4, TLR5, TLR6, TLR8, TLR9, TMPO, TNF, TNFRSF1A, TNFRSF1B, TNFSF11, TNFSF4, TNFSF8, TP53, TRAF2, TRAF5, TRAF6, TRB, TRPM2, TRPM7, TRPM8, TRPV1, TRPV6, TSC1, TYK2, TYRO3, ULBP1, ULBP3, UTRN, VAMP1, VAMP2, VAMP8, VAV1, VAV2, VCAM1, VCL, VEGFA, VIM, WT1, XIAP, XPO1, XRN1, ZAP70, ZDHHC8, ZEB2, ZFPM2, ZMPSTE24, ZP1, ZW10, ZYX

Column: 41467_2024_48953_MOESM6_ESM.xlsx-Table_S3-3-Unnamed_14
Genes (661): ABCA12, ABCB1, ACBD3, ACE2, ACO2, ACP3, ACP5, ACTA2, ACVR1B, ACVR2A, ACVR2B, ADAM17, ADORA1, ADRA2A, ADRB2, AFDN, AGTR1, AGTR2, AJAP1, AKT1, AKT1S1, AKT2, AKT3, ALDH18A1, ALDOB, ALOX5, ANAPC1, APC, APEX1, APOB, APP, AR, ATF6, ATM, ATP1B2, ATP2B1, AURKA, AXIN1, AXL, B3GALT2, BANF1, BAX, BCAR1, BCL2, BCL2L1, BCL3, BCL6, BCL9, BFSP2, BGLAP, BID, BIRC7, BMP2, BMP4, BMP6, BMP7, BMPR1A, BMPR1B, BRAF, BRINP1, BTC, BTK, BUB3, C1S, C2, C5, CACNA1S, CACNB2, CACNB4, CAMK2A, CAMK4, CAMKK2, CASP3, CASP6, CASR, CAT, CBS, CCKBR, CCL13, CCL2, CCL20, CCL28, CCNB1, CCNE1, CCNE2, CCNH, CD14, CD200, CD247, CD28, CD36, CD3E, CD4, CD40, CD40LG, CD46, CD48, CD69, CD7, CD79A, CD86, CD8B, CD9, CDC26, CDC42, CDH1, CDK1, CDK2, CDK4, CDK5, CDK5R1, CDK6, CDKN1B, CEBPA, CEBPB, CEP290, CETP, CFB, CFL1, CFTR, CHEK1, CHRM1, CIRSR, CITED2, CLDN14, CLIP1, CLOCK, CNGB1, CNKSR1, CNTN2, COL10A1, COL1A1, CPE, CREB1, CREM, CRH, CRK, CRYAB, CRYGB, CRYGC, CSE1L, CSF2, CSNK1D, CSRP3, CTLA4, CTNNB1, CTSC, CTTN, CXCL12, CXCL13, CXCL2, CXCL8, CXCR3, CYCS, CYLD, CYP11A1, CYP11B2, CYP1A1, CYP21A2, CYP2E1, CYSLTR1, DAZL, DCSTAMP, DCT, DDIT3, DIAPH3, DLGAP5, DLL3, DLL4, DMAP1, DNAJC10, DNASE1L3, DNM1L, DOCK1, DRD2, DSC2, DSG3, DUOX2, DVL1, DVL2, E2F1, EDNRA, EDNRB, EFNA1, EIF2S1, EIF4G1, ELK4, ENAM, EP300, EPAS1, EPHA3, EPHA4, ERBB2, ERCC3, ERCC5, ERGIC3, ERH, ERN1, ESPL1, ESR1, EXOC5, EZH2, F3, F5, FABP3, FADD, FAS, FASN, FAT1, FAT4, FCGR2A, FCGR3A, FCN1, FFAR3, FGF10, FGF2, FGF7, FLNA, FLT3, FN1, FOS, FOXO1, FOXO3, FOXP3, FPR1, FRAT1, FSCN1, FSHR, FXR2, GAB1, GAL, GALR2, GAPDH, GAS2, GATA2, GCK, GDF9, GDNF, GH1, GHRL, GIPC1, GJA1, GJA3, GJB2, GJB3, GNA11, GNA15, GNAI2, GNAI3, GNAO1, GNAQ, GNAS, GNRH2, GPAT3, GPI, GRAP2, GRB2, GRIA4, GRIN2A, GSK3B, GUCA2B, GYPA, GYS2, HAT1, HBEGF, HCN2, HCRT, HDAC1, HERPUD1, HES1, HIF1A, HIP1, HLA-DQB1, HMGB2, HMOX1, HNRNPA2B1, HNRNPD, HOXA3, HSPA1A, HTR2A, IAPP, ICAM1, ID1, IDO1, IFNB1, IFNG, IGF1R, IGF2, IHH, IL12A, IL13RA2, IL17A, IL18, IL18R1, IL1A, IL1B, IL21R, IL22, IL23A, IL2RB, IL2RG, IL3, IL4, IL5, IL6, IL6R, IL6ST, IL7R, INHA, INS, IRAK1, IRAK4, IRF1, IRF3, IRF4, IRF5, IRF8, IRS1, ITGA6, ITGB1, ITGB2, ITLN1, ITPR1, JAK2, KALRN, KAT5, KAT6A, KCNMA1, KCNQ1, KDM5B, KIF3A, KISS1, KIT, KITLG, KLF4, KRAS, KRT19, LAMA4, LAP3, LAT, LAT2, LCAT, LCE3B, LCK, LCP2, LEF1, LEO1, LHX6, LHX9, LIMS1, LPIN1, LRAT, LRP5, LRP6, LRP8, LTA, LTF, MAF, MAFA, MAML1, MAML3, MAP1LC3B, MAP2K6, MAP2K7, MAP3K11, MAP3K14, MAP3K5, MAP3K7, MAPK1, MAPK10, MAPK14, MAPK3, MAPK8, MAPK8IP1, MAPKAPK2, MAPKAPK3, MAPRE1, MARCKS, MBL2, MC5R, MCPH1, MDM2, MEP1B, MKS1, MMP13, MMP14, MMP15, MMP3, MMP9, MOB1A, MRE11, MSH3, MSH6, MSTN, MT-CO1, MT-CO2, MT-ND5, MT-ND6, MTERF1, MTOR, MUC2, MXD1, MYC, MYCN, MYD88, MYL9, MYO3A, MYOC, MZF1, NANOG, NCOR1, NCOR2, NCR1, NCR3, NDUFS1, NF1, NF2, NFATC2, NFE2L2, NFIB, NFKBIA, NFX1, NGF, NLRP12, NME8, NMNAT1, NOD2, NOS2, NOTCH1, NOTCH3, NOX1, NOX4, NPHS1, NPLOC4, NPPB, NPY, NR4A2, NR5A1, NRG4, NSD2, NTF4, NTHL1, NTN1, OCLN, OGDH, OPRD1, OTOF, P2RY2, PABPC1, PAK1, PCBD1, PCK2, PCSK1, PCSK2, PDCD1, PDE3A, PDE3B, PDE5A, PDE7A, PELP1, PER1, PER2, PEX5, PFKFB3, PGF, PGK1, PIAS3, PIK3CA, PIK3CB, PIK3R1, PITX1, PKP1, PLAUR, PLCB1, PLCB2, PLCB3, PLEC, PLPP6, PMS1, PNPLA2, PNPLA3, POLB, POLR1E, POMC, PPARD, PPARG, PPP2R1B, PPT1, PRKAA1, PRKAR1A, PRKCQ, PRKG1, PROS1, PRRG3, PRTN3, PSMB9, PSMD4, PTK2, PTMA, PTPN6, PTPRC, RAB10, RAB13, RAB35, RAB5A, RAC1, RAD17, RAD50, RAD51, RAD52, RAF1, RAMP1, RAP1A, RASA1, RASA4, RASGRF1, RASGRP1, RB1, RBBP5, RBP4, RBX1, RDH5, RELA, REN, RET, RETN, RHEB, RIPK1, RNASE2, ROCK1, RPGRIP1, RPS6KA5, RPS6KB1, RRAGA, RSPO1, RUNX2, RUNX3, RXRB, RYR2, S100A9, SCN10A, SELL, SELP, SEMA3A, SFRP2, SGSM3, SH2B1, SH2B2, SHC1, SHMT2, SIN3A, SIRT4, SLC17A7, SLC17A8, SLC19A1, SLC26A6, SLC26A8, SLC6A4, SMAD4, SMAD6, SMO, SNAP25, SNX4, SOD1, SOS1, SOX9, SP1, SP3, SRC, SRSF10, SST, STAR, STAT3, STAT5A, STAT6, STS, STX1A, STX4, SYNE2, SYP, SYT9, SYTL4, TAB2, TAC3, TAF4, TBC1D4, TCF3, TEK, TERT, TF, TFAM, TFRC, TG, TGFBR1, TGFBR2, TGFBR3, TH, THRB, TIAM1, TICAM1, TICAM2, TIMP2, TIMP4, TJP1, TLN1, TLR2, TLR3, TLR4, TLR7, TLR9, TLX3, TMIE, TNF, TNFRSF1A, TNFRSF1B, TNFSF13B, TNFSF4, TNFSF8, TNNT2, TOLLIP, TOP2B, TOR1AIP1, TP53, TP53BP1, TPH1, TRA, TRADD, TRAF5, TRAF6, TRB, TRIP6, TRPC1, TSPO, TTC8, TTN, TYK2, UCP2, UCP3, UIMC1, ULBP1, ULBP3, UTS2, VAMP2, VAV1, VAV2, VCL, VDAC1, VEGFA, VHL, VIM, VIP, VLDLR, VPS72, WNK4, WNT9B, XDH, ZAN, ZEB1, ZEB2, ZNF215, ZNF513

Column: 41467_2024_48953_MOESM6_ESM.xlsx-Table_S3-3-Unnamed_15
Genes (630): ABCG2, ACACB, ACTA2, ACTC1, ACVR1B, ACVR2A, ADAM17, ADAM9, ADCY10, AGTR1, AIFM1, AIM2, AKT1, ALDH1A1, ALDOB, AMH, APC, APOA1, APP, AQP4, AR, ARRB2, ASF1A, ATF1, ATF2, ATF4, ATG16L1, ATM, ATP2A2, AURKA, AXL, B2M, BAG3, BAX, BCAR1, BCL2, BCL2L1, BCL2L11, BDKRB2, BHLHE41, BID, BIRC5, BIRC7, BMP2, BMP4, BMP6, BRAF, BSCL2, BSG, BTC, C3, C8A, C9, CACNA1C, CACNB4, CALCRL, CALD1, CALR, CAMK4, CANX, CASP3, CASP7, CASP8, CASP9, CAT, CBFB, CCKBR, CCL17, CCL5, CCN2, CCND1, CCND2, CCND3, CCNE1, CD14, CD19, CD2, CD200R1, CD24, CD247, CD27, CD28, CD36, CD3D, CD4, CD40, CD40LG, CD44, CD55, CD68, CD80, CD86, CDC16, CDC42, CDH1, CDK1, CDK2, CDK4, CDK6, CDKN1A, CDKN1B, CDKN1C, CEBPB, CENPH, CERS3, CETN2, CFHR1, CFI, CFL1, CFTR, CHRM3, CHRNA3, CHRNA4, CHRNA7, CLCN5, CLDN1, CLDN14, CLDN3, CLDN5, CLIP1, CNGA1, CNN1, CNTF, CNTN2, COL3A1, COL4A3, COPS8, CREB1, CRK, CRYAA, CRYAB, CRYM, CSF2, CTNNB1, CUL1, CXCL10, CXCL12, CXCL2, CXCL8, CXCL9, CXCR4, CYCS, CYLD, CYP11B1, CYP11B2, CYP1A1, CYP1B1, CYP21A2, CYP2D6, CYSLTR2, DAAM1, DAG1, DCLRE1C, DDB2, DDIT3, DDIT4, DEFB4A, DEPTOR, DHH, DKC1, DLL1, DLL4, DNAI1, DNAJC5, DNM2, DNMT1, DOCK1, DPP4, DRD1, DSC1, DSC3, DVL3, E2F1, E2F3, EFNA5, EIF4E, EIF4EBP1, ELANE, EMD, EP300, EPHA3, ERBB4, ERCC2, ERCC8, EREG, ERP29, ESR1, EXOC4, FADD, FAF1, FANCD2, FAS, FASN, FBLN5, FBP1, FCER2, FCGR2A, FCGR2B, FFAR2, FGF10, FGF23, FGF3, FKBP1A, FLT1, FN1, FOLR1, FOLR2, FOS, FOSB, FOXO3, FOXP1, FOXP2, FOXP3, FPR1, FRAT1, FSHR, FXN, FXR1, FYN, GAST, GCLM, GDNF, GIP, GJA3, GJB2, GKAP1, GLB1, GLIS3, GLUL, GNA11, GNA12, GNAI3, GNAO1, GNAQ, GNAS, GNRH1, GPAM, GPBP1, GPD2, GRB2, GRIA2, GSK3B, GSTA2, GUCY2D, H6PD, HBB, HDAC8, HES1, HLA-DRB1, HLA-E, HNF4A, HP, HRAS, HRG, HSD17B4, HSD17B6, HSPA1A, HTR1A, HTT, IAPP, ICAM3, ID1, ID2, ID3, IDO1, IFNG, IFT88, IGF1, IHH, IKBKG, IL1A, IL1B, IL2, IL21, IL23A, IL2RA, IL4, IL5, IL6, IL6R, IL6ST, IL9, ING3, INPP4B, IQGAP1, IRAK1, IRAK4, IRF3, IRF4, IRF5, IRF7, IRS1, IRS2, ITGB1, ITK, ITPR1, JAK1, JAK2, KARS1, KAT2B, KAT7, KCNJ1, KCNJ3, KCNMA1, KDM1A, KIF5A, KIFAP3, KIT, KITLG, KLRF2, KPNA1, KRAS, LAT, LCE3C, LCK, LCN2, LCP2, LEF1, LEP, LEPR, LHX4, LIPE, LMNA, LRP1, LRP5, LTA, LTB, LTB4R, LTBR, LTF, MAD1L1, MAML1, MAOA, MAP2K7, MAP3K11, MAP3K14, MAP3K5, MAP3K7, MAPK1, MAPK10, MAPK14, MAPK3, MAPK8, MAPKAPK2, MAPKAPK3, MAPKAPK5, MAVS, MCL1, MCM7, MCU, MDM2, MECP2, MET, MFGE8, MGLL, MIP, MKS1, MMP10, MMP11, MMP12, MMP13, MMP3, MMP9, MRE11, MRTFA, MSH6, MT-ND5, MTA1, MTOR, MUTYH, MYC, MYD88, MYH6, MYL2, MYL9, MYLK, MYO15A, MYOG, NBN, NCAPD3, NES, NEUROD1, NF1, NF2, NFAT5, NFE2L2, NFIB, NFKBIA, NGF, NHLRC1, NIPAL4, NKX2-1, NOS2, NOTCH2, NOX1, NOX4, NPAS4, NPY, NRG2, NRIP1, NSD3, NSMAF, NTF3, NTF4, NTN1, OBSCN, OS9, OTC, P2RY2, PAH, PAK1, PAX3, PCK1, PCNA, PCSK1, PDCD1, PDCD4, PECAM1, PER1, PEX7, PF4, PGR, PIK3AP1, PIK3CA, PIK3CG, PIK3R1, PIKFYVE, PIN1, PITX2, PKD2, PKP4, PLCB1, PLCB2, PLCB3, PLCG1, PLCG2, PLIN5, PMPCB, PNPLA2, POLB, POLG, POMC, PPARG, PPARGC1A, PPP1CC, PPP1R13L, PREB, PRF1, PRKAR1A, PRKCA, PRKCB, PRKCQ, PRKD1, PROC, PRRG2, PTEN, PTGER2, PTK2, PTK2B, PTPN6, PTPRB, PTPRC, PTTG1, RAB11FIP5, RAB35, RAB8A, RAC1, RAD51, RAF1, RALA, RAMP3, RAP1A, RAPGEF1, RAPGEF3, RARA, RASA2, RASGRF1, RASGRP1, RB1, RBBP4, RBP4, RCAN1, REL, RELA, REN, RET, RGS4, RHEB, RIN2, RIPK2, ROCK1, ROCK2, RPS6KB1, RRAGB, RRAGD, RYR1, S100A8, S100A9, SAP25, SCG5, SCN10A, SCN4A, SDC4, SDHB, SDHC, SEC24D, SELENOS, SELPLG, SFN, SHC1, SIGLEC9, SIN3A, SIRT1, SKIC2, SLC17A6, SLC17A8, SLC1A2, SLC26A4, SLC27A1, SLC6A4, SLCO1C1, SMAD1, SMAD9, SMO, SMPD2, SMYD3, SNPH, SNX1, SOCS1, SOS1, SOS2, SOST, SOX9, SP1, SP3, SPI1, SPP1, SRC, SRD5A1, SRSF10, STAR, STAT5A, STIM1, STRA6, STX4, SUFU, SUMO3, TAB1, TAC1, TADA2A, TAL1, TARDBP, TAX1BP1, TBC1D4, TCF3, TCF4, TCN1, TDG, TEK, TF, TFDP3, TFPI, TG, TGFA, TGFBR1, TGFBR2, TH, THRA, TIAM1, TICAM1, TIMP1, TJP1, TLN1, TLR1, TLR10, TLR2, TLR4, TLR5, TLR6, TLR7, TLR9, TMIE, TNC, TNF, TNFAIP3, TNFRSF11A, TNFRSF17, TNFRSF1A, TNFRSF1B, TNFRSF25, TNFSF10, TNFSF11, TNFSF8, TNP2, TOP2A, TP53, TPM1, TPO, TRA, TRAF5, TRAF6, TRB, TXNIP, TYK2, TYMP, TYMS, UBTF, ULBP2, ULK1, VANGL2, VAPA, VAV1, VAV2, VAV3, VCAM1, VCAN, VCL, VCP, VDAC1, VEGFA, VHL, VIM, VIP, VPS29, WASF1, WRN, WT1, XAF1, ZEB2, ZP3
